Paper: PMC6879357
Source: Rummagene, which extracts columns of genes from supplementary tables. Genes are given as human symbols even where the study used another organism, and not in the table's order.

Column: bsr-39-bsr20182224.nxml--Gene
Caption: selected (Figure 5). Correlation coefficients between the relevant gene and lncRNA are shown in **Table 6**  CNC analysis correlation coefficients between the relevant gene and lncRNACD276SPNHAVCR2HECW1OLAH
Genes (5): CD276, HAVCR2, HECW1, OLAH, SPN
